Gene lists read by software from the paper's tables and supplementary files (Rummagene). Names were converted to human gene symbols, whatever the organism studied; row order is not kept.

Genes (36): ATP6V0A2 B4GALNT4 BRF1 C3orf38 CACNA1H CCKBR CEP164 CMTM4 COLQ CUX2 DOT1L DUSP22 ETV2 F11R FOXN2 FRG2B FUBP3 GABRP GNAO1 GRAMD1B IL17RC ILDR2 KIF2B MYT1L PPP1R9A PRMT2 RIMKLA SBNO1 SNX29 STON1-GTF2A1L SWAP70 TRPM4 TVP23A UNC79 WIPF2 ZNF233
Column: ijerph-21-00256.nxml-Table_2-Unnamed_4

Paper: PMC10970495
